Paper: PMC5088679
Gene lists read by software from the paper's tables and supplementary files (Rummagene). Names were converted to human gene symbols, whatever the organism studied; row order is not kept.

Column: 13059_2016_1078_MOESM4_ESM.txt--ILMN_Gene
Genes (20): ABRACL, ACKR4, ARFGEF3, BCLAF1, CCDC28A, CITED2, ECT2L, HEBP2, HECA, IL20RA, MAP3K5, MAP7, MTFR2, MYB, PBOV1, PDE7B, PERP, PEX7, REPS1, TNFAIP3

Column: 13059_2016_1078_MOESM2_ESM.txt--ILMN_Gene
Genes (21): ABRACL, ACKR4, AHI1, ARFGEF3, BCLAF1, CCDC28A, CITED2, ECT2L, HEBP2, HECA, IL20RA, MAP3K5, MAP7, MTFR2, MYB, PBOV1, PDE7B, PERP, PEX7, REPS1, TNFAIP3

Column: 13059_2016_1078_MOESM6_ESM.txt--ILMN_Gene
Genes (44): ABRACL, ACKR4, ADGRG6, AHI1, AIG1, ALDH8A1, BCLAF1, CITED2, ECT2L, ENPP3, EYA4, FUCA2, HEBP2, HECA, HIVEP2, IL20RA, IL22RA2, MAP3K5, MAP7, MOXD1, MTFR2, MYB, OLIG3, PBOV1, PDE7B, PERP, PEX3, REPS1, RPS12, SGK1, SLC18B1, SLC2A12, SLC35D3, STX7, TAAR1, TAAR2, TAAR5, TAAR6, TAAR9, TBPL1, TCF21, TNFAIP3, TXLNB, VNN2

Column: 13059_2016_1078_MOESM8_ESM.txt--ILMN_Gene
Genes (45): ACKR4, ADAT2, AHI1, AIG1, ALDH8A1, ARFGEF3, BCLAF1, CCDC28A, CCN2, CITED2, ECT2L, EYA4, FUCA2, HEBP2, HECA, HIVEP2, IL20RA, IL22RA2, MAP3K5, MAP7, MTFR2, MYB, NMBR, OLIG3, PBOV1, PDE7B, PERP, PEX3, PEX7, REPS1, RPS12, SGK1, SLC18B1, SLC2A12, SLC35D3, STX7, TAAR2, TAAR5, TAAR6, TAAR9, TBPL1, TCF21, TNFAIP3, TXLNB, VNN2
